Source: Rummagene, which extracts columns of genes from supplementary tables. Genes are given as human symbols even where the study used another organism, and not in the table's order.

Genes (6): COL10A1, CRP, FRK, HNF1A, SLC35F1, TCF7L2
Column: pone.0223574.s004.docx-0-Gene
Caption: LDAH had lower scores of 4 (minimal binding evidence). The LDs shown by HaploReg (**S4 Table**)  Bioinformatic analysis of SNP clusters associated with serum CRP levels utilizing HaploReg and RegulomeDB.(DOCX)  Click here for additional data file

Paper: PMC6797125
